Source: Rummagene, which extracts columns of genes from supplementary tables. Genes are given as human symbols even where the study used another organism, and not in the table's order.

Genes (288): SYK, CYP1B1, EIF3F, ESRRA, AHSA1, MMP2, HIF1A, PRKACA, GSTP1, CTSB, PPIF, RIPK2, NQO1, MASP1, RUVBL2, GRIN2C, GUSB, EEF1A1, BMP2, PKM, HPR, ATF3, PRKCD, JAK1, RELA, CDK7, CANX, RAC1, CCNB1, C1S, HMGB1, TMPRSS11A, NFATC1, CSNK2A1, SF3B3, PRSS21, ACE2, ALDH2, CYP17A1, ADRB2, FURIN, PTPN1, ATF1, HTR1E, MST1, SPP1, CDK1, CYP1A1, AKR1C1, F12, MAPK14, PTGS1, CDK9, CEBPB, ABO, AHR, CREB1, PRSS12, CA13, VCAM1, MAPK9, EIF4A1, COMT, MAPK1, HSD11B1, CA5A, BCL2A1, TMPRSS4, AXL, FOS, TIMP1, NFE2L2, NR1H3, PRSS27, SELP, ABCB1, CTRB1, CA2, PTGER3, CALM3, PLAU, TOP2B, CTSL, CES2, PLAT, CBR1, TYW1, SIRT3, POR, TMPRSS13, ST14, AKT1, CASP9, ADRA1B, PTPN2, HP, MAPK10, ESR1, HMOX1, ABCC3, CHRM2, VEGFA, TP53, HPN, TAAR1, HRAS, CYP2E1, GRIA2, NCOA1, ACHE, ACTB, CDKN1A, AKR1C3, CSNK2B, BAX, SIGMAR1, F10, RAF1, TNF, CCL2, SLC16A1, SCN5A, CELA1, HSP90AA1, RHOB, ATF2, GPR35, ANO6, GSK3B, MAPK8, CHRM3, TEP1, JDP2, IL1B, PLA2G4A, SLC16A7, ADRA2B, TPO, TOP2A, SOAT1, C3, KRAS, EIF6, NOS1, NFKB1, UMPS, CFI, CACNA1B, CYCS, ESRRB, APOBEC3A, BDNF, ATF6, KLK11, CYP19A1, HNRNPA1, NOS2, IL6, JUN, CA14, MGLL, ADRA1A, ATF4, CFD, CA5B, NR2F2, EPHB2, GZMA, APOBEC3G, GRM4, CCND1, CAV2, MYC, DPP4, GUK1, GZMH, ABCC10, ABCC1, PPIA, PPARA, PIKFYVE, CXCL8, CDK2, RARG, ABCC6, CDK4, MTTP, ARF4, PTGS2, PPARD, DUSP3, CTSG, PLSCR1, HSPA2, CDK6, HSPA5, ALOX5, ABL2, CAT, TERT, MTOR, F2, SLC5A1, SQLE, HCK, GZMB, ABCG2, DNMT1, ATF7, ADAM17, ALPL, ITPR1, BSG, KCNH2, CCNA2, C1RL, HCAR2, CHRNA7, CTDSP1, IKBKB, ALOX15, PIM1, NQO2, HGF, ICAM1, CTNNB1, DHFR, AZU1, SOD1, PPARG, MTRR, NCOA2, CHEK1, KLKB1, BBC3, RARB, TRAF2, BCHE, KLK1, PRKCB, CORIN, CYP3A5, HIBCH, AAK1, MAOA, CDC25B, NDOR1, SLCO2B1, TIAM2, RASGRF2, GCLM, SERPINE1, CASP3, DHODH, NOS3, ADRA2A, RPS6KA3, MAOB, PRTN3, MCL1, CA12, PTK2B, AKT2, UBA1, PRSS8, KLK10, PRKCA, BCL2, AKR1B1, ATF5, NR3C1, AKT3, ANPEP, RXRA, CA4, PDE3A, AR, CD163, FN1, ADRB1, KDR, ARF1, GRIN2D, RORA, PDE5A, AKR1C2, STK17B, TIMP2
Column: Table2.XLSX-Sheet1-Table_S2_Possible_targets_of_QFPDD_s_in_cardiomyocytes

Genes (1088): ITGA9, POLD3, AGER, EMC1, GPX4, DCAF7, MYO1E, IL17A, RHOA, BAG5, IFNG, ZNF699, DAB1, CCL20, BCL2L14, LIAS, GORASP1, NSUN3, VPS33A, DYNLRB2, OAS1, SFTPD, PALS1, SPART, SRD5A2, TCF12, PRIM2, OR10H5, PABPC4, AHR, ADAT3, SACM1L, TFDP3, SAFB2, TREM1, HLA-C, CEP68, JAK1, CLCN6, CNBP, IL18, RETREG3, SLC30A10, TRIM59, ICAM5, G6PD, CEP350, MUC5AC, CHRAC1, TRA2A, MAP10, DNAJC11, FCGR3A, C5AR1, OAS3, XDH, MARK2, MBD4, B2M, CDK5RAP2, GRIPAP1, IFNB1, CLEC4M, LCN2, RGPD3, NLRP3, CD14, CSMD1, PSMA6, LRP1B, SCGB1A1, SFTPB, NPC2, CST9, HYOU1, SOD3, CNR2, PLEKHA5, PLD3, PDHX, PIGS, SLC35G1, CFAP92, SIGLEC1, COX6C, TMEM120B, MAFB, PRRC2B, F11, ELANE, TRPA1, PMPCB, SLU7, PF4, FKBP7, TMEM178B, NRG1, SELL, VAMP8, ADAMTS13, SIRT3, MRPS2, IFNAR1, ATP6AP1, SAAL1, GZF1, ERO1B, NEURL1, TMPRSS15, OBP2B, SNIP1, RBM41, HYCC1, OR10H4, EAPP, AP2M1, TTC27, S100A9, TLE5, NGDN, CHERP, TBCA, PPM1H, SLC30A9, ACE2, RIOX2, ZBTB11, CTSL, SH3D19, RFC1, EIF4H, LY6E, CXCL5, PITRM1, C10orf90, EFNA2, LAG3, CCL17, HRH4, CCR9, BECN1, MEX3D, COPRS, KLF15, MYOZ3, CCRL2, ASB3, SCAF1, RPL9, MPO, SWSAP1, LARP1, TSLIG3A, ANO6, TLR4, CYP4F11, P2RX7, NTM, IFNL1, ARHGAP45, ERGIC1, LARP4B, MMP3, KISS1R, LARP7, RBMS3, GTF2H3, SGCE, TLR8, ZNF503, USP13, POFUT1, TIMM10, GIGYF2, H2AC18, APOL1, UBAP2, RDX, MPHOSPH10, MARK3, SERTM1, BRD1, SPOCK2, CSNK2A2, NFKBIZ, POGLUT2, CYB5A, COQ8B, WFS1, ITK, BRD4, MTARC1, SLC35F1, IFIH1, LRRFIP2, ITGB1, CD4, FLT1, STOML2, POLA2, HLA-DRB1, FRMPD3, PNPLA3, TMPRSS4, SELP, RAB5C, CYB5B, EXOSC3, CCR5, ERLEC1, CDC37, TOMM7, SKP1, MADCAM1, CASD1, SIGMAR1, IFNL2, ELOB, RAB1A, GCC2, NFASC, GC, SIN3B, XTBD1, MYT1L, RPL13A, GAS7, RBM28, FNDC5, TNFSF14, PIEZO2, SH3GL1, SYT4, MAF, MARCO, GOLPH3, HOMER1, RNF182, SLC6A15, DBX2, GLIS3, SERPINA1, HMGN5, UXS1, ANGPT2, IL6, PPT1, STOM, UGGT2, EXOSC8, RNASEL, FGA, KDM4B, SYDE1, BRWD3, VDR, VPS13B, LMF2, NUCB1, TYSND1, ADD2, SRP19, NACC2, PTCH1, SERPING1, ZNF496, ATP6V1D, MTCH1, THPO, RNF41, TRMT1, WDR18, GRIA1, BRD2, AADAT, ARL4A, SHANK2, NXT1, ZC3H18, RASIP1, GRPEL1, RALA, MDN1, C5, HMGCR, IL10, DUSP29, VPS41, TOMM70, AVP, TMEM170B, DAGLA, RABL2B, GOLGB1, TCF7L2, AGPS, CHST3, CFTR, NYAP2, PTOV1, SV2C, CALHM2, SLC19A1, DPP4, ACADM, SDCBP, ACYP2, ALDH16A1, EXOSC2, IRF7, LUZP2, KNG1, KRI1, GZMA, MAT2B, CUL2, STK32A, CST3, LCE2B, UNC5D, CSTL1, C18orf63, ZNF318, OAS2, NUP210, FASTKD5, TMTC1, ACE, PVR, EDN1, ALOX5, EYA1, MTM1, RBX1, ADAM9, TTR, CD99, FBXL12, ZC3H7A, RSAD1, SMN1, MELK, QSOX2, NAALADL2, GALNTL6, AKAP8L, ARL6IP6, UBAP2L, PRKACA, DBH, PSMD8, MAL, PLCE1, ZGLP1, MAP2, SDK1, SH3GL2, RPS11, RAB7A, NEK9, SERPINC1, SNX19, ACSL1, LAMP2, ISG15, TLE1, SUN2, FYCO1, FASN, ENTREP2, RAB11FIP4, KLF2, GALNT13, LEP, ALG12, RAB14, STK26, RAP1GDS1, ATP6V1A, ERVFRD-1, ATF4, SURF2, FAS, IFNAR2, FKBP15, DLK2, DDX55, PDS5A, ERP44, BCL2, NUP54, ADIPOQ, TBC1D5, HEATR3, NIN, HMCES, SALL1, VPS18, CISD3, PTP4A3, SLC6A4, FAM81A, NAT14, IL2RA, EGFR, ICAM1, CCL7, LMNB2, JADE2, MMS22L, RPS15, SCCPDH, POC5, MRPS25, CXCL8, HS2ST1, SMOC1, S1PR2, TNNT2, MUC2, CIRBP, ATP6V0A2, TSPYL5, IFITM3, ANKRD6, PARP14, TIMM8B, NCAPH2, TAF5, IL2, IL1RAPL1, RRAGD, DCTN1, CD40LG, BTK, PDZD11, GBA3, ZNF121, ARF6, NOL10, BZW2, IFNA1, RBM15, ITGAM, LZTFL1, QTRT1, MED16, FXYD4, NPTX1, VPS39, MED25, TOR1A, NUP62, CPS1, FREM2, TM2D3, CXCL3, TNFRSF13C, DNMT1, C1orf50, CSNK2B, POR, ALB, TBK1, INS, ERC1, DDX10, OS9, MYCBP2, IL17RA, HLA-A, NUP98, MON2, ERMP1, CCL2, JMY, IRS1, TMPO, FBN2, MTNR1A, ACACA, PLEKHF2, DIPK1C, ERG, SDC1, WDR19, SCUBE2, STX7, GSTM1, HDAC10, SDF2, NEU4, CD209, VEGFA, PRKAR2B, TAMM41, NKAIN2, PSMD11, ERI3, MBL2, ECSIT, PDZD2, SLC35E3, ERVW-1, ANKLE2, NUP58, SAFB, UBE2L6, SOCS1, ZBTB2, DCDC2C, CCR1, CEP97, MYD88, SREBF2, IDE, GOLGA3, KLRC2, IL7, SBNO1, INTS4, PLOD2, FAT1, ISY1, SURF6, SETD1B, DAZAP1, CEP112, CRTC3, IL4, SYT1, GRIN3B, CHAT, RB1CC1, LGALS9, ABCC1, SEPSECS, ANPEP, NUP107, DHX37, MALRD1, CEP43, STAT1, YIPF2, CD81, PALM, SCGB2A1, POGLUT3, KDELR1, HSBP1, NELL2, PIK3C2A, GGH, BMP2, ASRGL1, GFER, PRKAR2A, SBNO2, NARS2, FAM177A1, RIGI, TNNI3, DOCK6, ICAM3, MLEC, CIT, BHMT, G3BP2, BTG4, MAS1, CNDP1, PTX3, G3BP1, GCNT3, YIF1A, CCR3, IL6R, CLYBL, LGALS3, PLAT, MOV10, AKAP8, GPT, NUTF2, NEDD1, STAT3, REN, PTBP1, ADM, SOCS3, RAB43, MYDGF, HAVCR2, UNC80, HP, MOGS, S100A12, SH3BGRL, LPA, RBM10, IRF3, FAM114A1, RTN4, RAB8A, VCL, FOXRED2, PSME3, IFNA2, SLC6A20, VWF, IL13, SOX5, AKT1, WIZ, IL5, KCNQ2, ALG5, CCL3, RAB18, NLRX1, ADAMTS1, ATE1, MMP1, IMMP2L, HSD17B4, TLE3, SLITRK4, LMNB1, HECTD1, NUP88, ZNF236, TYK2, BCKDK, HMGB1, CNTRL, CEP135, NTPCR, RPL18, GTF2F2, ETFA, MLC1, LMAN2, SELENOS, SLC6A19, NUP62CL, STX17, PRORP, MISP, PRMT6, RCVRN, HOATZ, NAPB, CXCR6, STX6, PPIL3, ADAM17, KPNA2, HSD17B14, MTHFR, CXCL2, ECRG4, ABO, GRM7, VCX2, BUB1B-PAK6, HDAC2, GPX1, ATP5MG, SCAP, ZDBF2, P2RY14, FURIN, BRDT, SMIM14, F3, XK, AP3B1, MIF, GGCX, KAT6B, NCOR2, INPP5E, CHRFAM7A, PAK6, FKRP, MAVS, MIDN, CD8A, CXCL9, MTA2, KBTBD11, RRP9, CEP250, ARID3A, PEG10, HSD11B1L, ECHDC3, IQGAP2, HMOX1, PRF1, ATG13, ZYG11B, RHOF, CHODL, PLA2G2A, ICAM4, MEPCE, TBC1D8B, STC2, GSG1L2, TMPRSS2, EIF2B1, PTPRS, GARIN2, AASS, TAS2R38, HS6ST2, ROBO1, TLR2, SNAP29, USP26, PMPCA, DLGAP2, LRRC2, LDLRAD3, MED22, S100A8, NRP1, TMEM196, VKORC1, UBC, CARD11, HSPA5, ZC3HAV1, RGS22, CALCA, HLA-G, OSMR, CYB5R3, POU2AF1, MAP7D1, EIF3G, CPA3, C2CD4C, BDKRB1, IMPDH2, PTGDR2, CXCL10, MFGE8, CHLSN, PIGO, ZNF423, ITGB3, UPF1, XCR1, PRSS48, USP54, NOC3L, SIRT5, FTL, ACSL3, EMP1, MYOM2, CCDC171, CDH4, PIH1D1, SPP1, TPM4, RAB2A, FCGR1A, GNB1, FAM8A1, TAS2R1, CD274, AP2A2, EXOSC5, IL10RB, THBS3, ANXA5, IL37, CRP, GRM8, GOLGA7, INSC, ANXA2, ADAMTSL1, TICAM1, TIMM9, SNRNP70, RAVER1, FAM13A, WASHC4, STEAP1B, SIL1, OR51E2, PDCD1, MYO1F, LOX, SRP72, PROK2, MIB1, RAF1, PTGES2, TNF, AKAP9, RIPK1, CTLA4, UNC13D, CENPF, TNNI1, RFX3, NPPB, PKP2, GSTT1, NPR3, RAB10, ELAVL2, AATF, IQCE, KBTBD8, NUP214, CPQ, MIER2, TIMM10B, PLAU, NRP2, YJU2, FHIP1A, CALHM3, IGHMBP2, MAPK12, SLC25A21, PAPPA, ACAD9, POMZP3, MCUB, EIF4E2, ZNF561, MARK1, DDX21, C10orf105, PLEKHA4, NEU1, IRF9, MRPS5, LIFR, ULK1, RAP2C, UGDH, ATP13A3, CD93, VPS11, IL1B, NDUFAF2, RIC8B, C19orf44, NDST4, HIF1A, STING1, MBP, CHPF, PPP2R5E, GNG5, IFNL4, PRIM1, CLCC1, SPMIP2, COLGALT1, AGT, FKBP10, GNA12, HS3ST4, AHNAK, EPHA7, FBN1, RMND1, HOOK1, GPM6A, PPP2R3C, ZNF559, PCSK6, MYRIP, MYH4, HIP1, RFX4, AXL, TEK, CAT, TRPV1, CCDC86, ADM5, TRAPPC9, MRPS27, PUSL1, CWC27, REEP6, ADGRL4, KLRC1, JAKMIP1, FRMD7, TOR1AIP1, TLR7, TCF3, ENPEP, ANO3, PDE4DIP, APOE, N4BP2, TBKBP1, GFPT2, AVPR1A, ALG11, GOLGA2, DNAJC19, ZNF562, RNF213, UBAC1, BSG, NSD2, TMEM259, GCC1, PPAN, GPHN, NTRK3, OR10H2, CCL11, ZDHHC5, MAGI2, IDO1, OLR1, PAFAH1B1, TNFRSF1A, APBA3, SRP54, AGTR2, NBEAL2, CCL26, GPR20, TRIM44, IL33, F2, RPL7A, PCNT, STX18, CCDC172, PLG, LDHA, AR, NCAM1, ATP1B1, EPO, DCAKD, TLR3, GRIN2B, OR10H3, PLXNB2, FPR1, MMP12, TNFRSF1B, ZIC5, SURF1, NGLY1, BAX, PSMD1, HPSE2, TSPAN11, SLC27A2, EDEM3, SLCO4C1, TIMM29, CLIP4, ST18, DCPH1, TUBGCP3, SFTPC, INHBE, GRWD1, DPYSL3, ATG14, TK2, TUBGCP2, RAE1, ENPP6, AP3M1, PCBP3, RPL36, GDF15, ZNF266, MUC1, RFLNA, TBL1XR1, CD163, PTPRE, PIK3C3, ATXN7L3B, TRIP4, PRR12, TBC1D8, ESM1, ASIC2, SLC44A2, TCTN2, FABP2, NINL, GPAA1, POLA1, ALG8, RBFOX1, SCARB1, COPG1, REEP5, C9orf72, MED26, SI, AAR2, ENPP2, NDFIP2, IRF2, FAM162A, PTPRR, SLC30A7, LCE2A, CCR2, PABPC1, CYTH2, BMAL1, CSDE1, RYBP, LMO3, PIK3R1, GP9, ILF3, SMIM7, NOS3, ZBED4, TARS2, CCL5, CHKB, CCR6, IL1A, PLCL2, TREM2, DPP9, GUCY2F, COL6A1, NFE2L2, PMS2, CCL4, AS3MT, PLAUR, XIRP2, ITGAV, PLA2G7, CXCL1, SMOC2, AAK1, DKKL1, CHPF2, GATB, POU2AF3, ICOSLG, COMT, HLA-B, EML3, THTPA, MDM2, ELOC, CABP1, VPS16, CSF2, TGFB1, EDAR, TUBGCP6, SELENOO, GLA, TAPT1, IFI44, SMARCA4, FBLN5, TUT1, SAA1, POLK, MIPOL1, ZNF846, CCHCR1, ZNF426, MBD2, KDM4A
Column: Table3.XLSX-COVID-19_genes-Table_S3_Genes_which_were_associated_with_COVID-19

Genes (1128): ITGAL, NDRG1, TLR9, OPRK1, GLA, ADORA1, APOB, CYP1A1, TSC1, CUL3, CYP17A1, S100A1, PROC, SPP1, HMOX1, IL15, TAGLN, UCP2, TNC, ATF6, KCNN4, LOX, MLYCD, CALCA, IGFBP1, VTN, TFAM, GGT1, DUSP19, EGLN1, PLOD1, ENPP2, TGFBR2, SCNN1A, CYP2E1, ALOX12, TBXA2R, CREB1, FABP1, MBP, UTS2, SLC17A5, ABCA1, EGFR, CTNNB1, SMARCA4, DPP4, PRDX5, CYBA, MAPK10, KMT2A, DHCR24, ITGA6, RYR1, ACVR1, PTHLH, ENO1, ESM1, LDHA, ROCK2, FAH, CALCRL, LPL, VDAC1, TNXB, NR3C1, GJB1, CD274, HGFAC, GRIA1, CPT1A, USP8, PECAM1, CCN1, CFTR, SLC6A4, P2RY1, SOCS1, SESN2, FOXC1, ANKRD1, E2F1, ABCC8, ADIPOQ, SLC6A3, MECP2, PDHA1, APAF1, CYCS, KAT5, VEGFB, CAST, NDUFS4, PLAT, AMPD3, MT-ATP8, AHR, FGF7, BRCA1, EMD, DDIT3, CYBB, ITGA2B, SDC4, CDK1, ADAMTSL1, CYP7A1, SDHC, ELANE, ACTA1, TNFRSF10B, CCR1, ITGAV, MTPN, SOAT1, RORA, PRPS1, EDNRB, ATG5, TGIF1, MAP3K7, SIRT6, BNIP3, SIRT2, PPARG, ADK, TRPV4, ATF2, KCNB1, ERBB4, NPR1, NDUFS2, LAMP3, EPOR, IKBKB, SRP54, IRAK4, F10, ENTPD1, MAOA, THBD, CCR3, IRAK1, CASR, TPH1, ATR, CREBBP, TNFAIP3, MAPK14, BDNF, EIF4EBP1, KLF6, TNFSF11, NLRX1, BGLAP, FLT4, DNASE1, CTF1, PNPLA3, MDK, NQO1, VCAN, PLAU, SAMHD1, ACE, DES, CHRM1, WDR26, ARG1, ITGA2, CDK2, TRIM37, TSPO, TXN, ACVRL1, KL, CAMK2D, RETN, PTGDS, CYP3A4, NOS1, BCL2L1, TRAP1, OLR1, MYOG, PF4, CCK, CYP2C9, EZH2, AGGF1, TWIST1, CASP7, EIF2S1, GC, SLC29A1, TLR2, STK11, HBEGF, CTSL, KNG1, PPP1CB, CCR5, POMC, APIP, TAB2, EFNB2, MAP3K11, AQP4, RIPK1, GZMB, ERCC6, FLT3, KRT5, SORL1, CCL2, PDE3A, TRPV1, SPARC, MTRR, MT-ND1, THY1, CRHR1, DUSP1, CD40, GHRL, CCL18, LPIN1, ABCD1, IGFBP3, NEFH, VHL, RUNX2, VWF, RPA1, ACHE, CD44, SPTAN1, ALOX15, GSR, FOXO3, ADCYAP1, ADRB2, PKP2, RACK1, MIA3, HADHA, PIK3CA, IL11, BMP2, C5AR1, HDAC3, SERPING1, ADM, BHLHE40, SST, CASP9, TIMP1, HBB, ANGPT2, NBN, OPRM1, CYP19A1, NT5E, GREM1, ACACA, UBC, DNMT1, ABRAXAS2, TLR4, RBX1, PRKCZ, HSPD1, PARP1, AHSP, PRKG1, ADAMTS5, CASP1, ESR1, GCG, FN1, MAPK3, HTT, RET, PDGFRA, TMSB4X, CYP2B6, CXCL12, LAMA2, KCNMA1, DLD, PLTP, PGF, F7, PROCR, GAP43, MPO, BCL2, EPRS1, SELE, PTGS1, PSEN1, MICA, CACNA1B, MMP1, XRCC5, CCL5, TNNT2, NTN1, IRS1, XRCC6, BMP4, TJP1, CCN2, SORD, FCAR, NOTCH3, CDKN1B, COX4I1, STC1, NR1H2, SELPLG, AIP, ADAM10, SYK, CD34, SPTBN1, BIRC2, MT-ATP6, MYDGF, HSPB1, EHMT1, ALOX5, JAK2, PLA2G6, NPR2, HGF, TRAF6, MDM2, APP, SMAD4, AQP1, DNMT3A, CPT2, IGF1, PRKAA1, IL13, GCLC, NDUFS1, PIK3CB, NOTCH1, CCT7, GAST, KCNH2, OXT, HRH1, COL1A2, PI3, HLA-B, POSTN, SDHB, EEF2, HDAC6, ALPP, CCL4, AR, STIM1, RHOA, EGR1, WWOX, DNAH8, PDGFB, SETD1B, NDUFA13, IGF1R, EDN2, NGF, SMARCA2, TUG1, SCN5A, SREBF1, IL1R1, MAP2K1, SRF, TNFSF12, HDAC9, GNB1, SOX9, FNDC3B, FOXP3, IL6R, ADORA2A, CCL20, CDK20, XDH, PGK1, HBA1, VEGFA, EPAS1, DSC3, KLK3, BRCA2, CITED2, NDUFS7, SELL, PRKN, HSP90B1, CX3CR1, IL37, NCOR2, TP53, IL4, MYL2, PDP1, TFPI, LAMA1, SHC1, TH, BMAL1, NEXN, CR1, KLF2, IL18, FLT1, MTTP, CLDN5, CXCL1, DMD, SERPINA3, LITAF, ATP5F1A, MMP9, ABCG2, P2RY2, MTOR, C1S, BMP6, CCL11, AGT, F2, IL1A, CLU, AKR1A1, LIF, TAC1, NF1, SERPINF1, ENO2, C4A, TNFRSF1B, CDH2, CD59, HPSE, SOD2, CASP2, RAMP2, BLVRB, APEX1, MYOD1, MYH6, IL6, ACTC1, SELP, PTPA, GHR, XIAP, MAP3K5, ITGB1, ITGA1, CDKN1A, GFAP, NDUFS8, SP1, HPRT1, HEY2, TGFB3, HAMP, OPA1, RELA, GSTP1, TNF, BAK1, SERPINA7, HMGB1, FGF2, SERPINE1, ID2, PTEN, HTRA2, ITGB2, ALDOA, F2RL1, SLC1A2, PPP1R15A, HLA-DQB1, HDAC4, C3, WFS1, S100B, HLA-G, HIF1AN, BIRC5, SOCS3, IL4R, HSPA1A, TGM2, CSF2, NDUFS3, INHBA, CXCL8, F5, S100A4, FGFR2, OCRL, BAG3, STAT5A, NFATC1, ITGA4, HTR1B, MET, ANK3, G6PC1, GSTM1, GPT, WNT1, HSPA4, SEMA3F, AIMP1, ANXA5, OPRD1, CAT, DDAH2, PAPPA, VIM, MMP13, KDR, PLEC, COL4A1, PDGFRB, CXCR1, ATF4, MIF, STUB1, AGTR2, CRH, MME, CDC42, ELN, MAPK1, NFKBIA, ARNT, PRKCE, GPX3, CKB, BSG, PRODH, JAK1, MFGE8, CP, ADAMTS1, SFTPD, FBLN5, ALDH2, EIF2AK3, U2AF1, CTSG, OTULIN, BMPR2, HBG2, CD55, SLC9A1, WT1, PTN, DRD2, RAF1, DSP, GATA1, FHL2, ITGA3, CRP, CXCR2, BACE1, NPPB, FTH1, ATG7, IL1RN, SUFU, ROS1, DYRK1A, MT-CO3, APRT, KCNJ11, TFF1, CLDN3, TCF4, PIGF, CRYAB, AGER, ORAI1, MFN2, TRPA1, FGF1, FOS, CCL3, GSTT1, PALLD, CIITA, MPL, RB1, NF2, EGLN3, CD46, CTSD, FOXO1, ADRA2A, TFRC, DNM1L, MAPK8, PSAP, PYGB, MYH9, GBE1, HLA-C, LYN, HYOU1, FXN, PIM1, F12, FASLG, KCNA5, TUBB3, FMR1, PRKAB1, ABCC9, SOD1, CXCR3, TGFB1, MTHFR, TREM1, IL17A, ERN1, NOS3, AKR1B1, CXCL2, TNFSF13B, CXADR, UQCRFS1, MKI67, SLPI, WARS1, SOX6, DSG2, MYC, ANPEP, FNDC5, BNIP3L, IL18R1, GPR17, RPS6KB1, PDK1, SLC19A3, GSK3B, SMAD2, IRF4, INSR, NR1I2, CFLAR, ANG, SEMA7A, IDO1, RUNX1, SOD3, TSLP, FABP7, TTR, EPHX2, ACTA2, L1CAM, REN, FTO, HIF1A, NAGLU, AKT1, PDPK1, EDN3, SFTPB, ABL1, RAC1, P4HTM, ILK, GAA, MMP7, KCNJ8, IRF1, GATA2, CCR7, IDH2, CHKA, PLA2G4A, ACP1, ANK2, ACE2, CTSB, HAND2, CEBPA, VCP, BDKRB2, CDH5, TIMP2, HRAS, CLEC3B, LGALS3, MT-ND3, MAPT, PRKDC, MYL1, SHH, CDKN3, IRS2, FGF21, GNAQ, H2AX, ANGPTL4, PTGS2, IL3, NPTX1, NR4A1, SENP1, ESR2, HTR3A, LONP1, CKM, IFI27, FST, GH1, MMP2, APLNR, CASP3, TNFAIP6, PTGES, EP300, ADD1, ITGAM, GCLM, CA3, KEAP1, DAPK1, PPARGC1A, MYD88, IL18BP, CBL, MUC1, MAP1B, MSR1, TUBB, P4HA1, PRKCD, MICB, SMAD7, TNFSF10, KCNE2, ERBB3, TYRO3, YAP1, DPP6, PPIG, SETD2, VDR, NCAM1, MAP2K2, P2RX7, MEF2C, CYP2J2, SDHD, KCNJ5, EDN1, KITLG, JUP, SORT1, ITPR3, KCNA2, GSN, S1PR1, HSPB2, HLA-A, RPS27A, MMP3, PTGIS, LDLR, RECK, PRKACA, SMO, LMNB1, EDNRA, VIP, FURIN, RXRA, MPZ, CDKN1C, APOE, CAMK2G, CDKN2A, CMA1, STAT1, SYP, GAD1, LEP, DNM1, LMNA, FCN3, SLC25A3, TOP1, PDE5A, AREG, SIRT3, CCND1, BRAF, STAT5B, CCR6, LEPR, ICAM1, SLC24A3, CYB5R3, RPS6KA3, SCO2, ANXA1, APC, CADPS, CASP8, ATP5F1E, SRC, TPM1, IL10, GARS1, IDH1, IFNA2, RYR2, IFNA1, FZD4, HNF1A, FABP3, FOXM1, GPX1, BAD, ADSL, UCHL1, GJA1, DDAH1, HSPG2, HK2, F2R, IGFBP4, BECN1, NES, ADORA3, VCL, ANKRD11, PTK2, LBR, GLO1, FLNA, CX3CL1, HMOX2, SLC4A1, PRKD1, NRG1, KRAS, HP, IL1RAPL2, CYP11B2, SMC1A, MMP12, NAA10, HSPA8, HSP90AA1, ANGPT1, G6PD, FASN, NPPC, SDC1, HSPA5, MYBPC3, UBE3A, F3, IFNB1, SPEN, CHRNA7, PLA2G2A, PRKAA2, PPIA, PPARD, CDKN2B, FLNC, GNAI1, EPO, HMGCR, LCN2, LRP1, EGF, TGFBR1, NTS, SGCB, CSNK2B, HNF4A, BBC3, FABP12, TRPM7, GATA6, STAT6, CHAT, PIK3C2A, CA9, ADA, MAP3K1, SOX2, EIF4H, IGF2, TCN2, ETS1, GAS6, NLRP3, SERPINC1, IL1B, TRPC6, ADAM17, AVP, GTF2I, MBL2, AIFM1, VCAM1, TET2, FDFT1, ABCB1, SLC8A1, TRIM21, GDF15, SDHA, F9, CFL1, EPCAM, FGFR3, PVALB, TKT, PRKAR1A, GNB3, MSTN, POU5F1, IFNG, CAMP, CTH, TNNI3K, ECE1, RPLP0, TSC2, ANXA2, HDAC1, MUC5AC, COL1A1, SLC1A3, CCL26, CYP2C19, MTR, CALM1, GAPDH, ACAN, CAV1, APOA1, RCAN1, KRT8, ATP2A2, NR1H4, CAPN1, PTK2B, SMPD1, CXCL10, COMT, SQSTM1, GRP, PDPN, PTX3, TXNIP, CLOCK, TNNI3, CFI, HAVCR1, SIRT1, MAP2K3, GAMT, ADCY10, ALB, MANF, ADAMTS13, PTPN11, PROM1, PLIN2, YARS1, NFKB1, INS, PDE4A, MB, COL2A1, AGTR1, C3AR1, SLC2A3, COX5A, ALDH9A1, AASS, MAX, ROCK1, SF3B1, NRAS, IL2, XBP1, TF, AXL, MYB, CEBPB, ATP1A1, TREX1, FAS, FGFR1, CTSK, TEK, CXCR4, ERBB2, P2RX4, CSF1, ATF3, KLF4, CD163, PSMA7, KRT18, HTR1A, USP7, TNFRSF11B, NRP1, NPY, NFE2L2, PRDX3, TERT, TGFB2, CS, PRKCA, TLR3, SLC2A1, MCL1, VEGFC, CTLA4, ELAVL1, DMXL2, AGO2, ITPR1, ABCB7, TGFA, POLR1C, PRNP, NR3C2, NAMPT, PRL, EIF2B5, REST, MYCN, CSF3, SRI, TTN, SCN1A, UCN, NUDT6, ADORA2B, MMP14, LGALS1, PCNA, BAX, GLUL, KIT, IRF3, SLC2A4, PDGFA, PLAUR, SERPINA1, PNOC, MIB1, COL18A1, JUN, THBS1, MT-CO2, THPO, HADHB, PPARA, GNAI2, SFRP1, ATM, DKK1, CHRM2, IKZF1, FABP4, TNFRSF1A, FKBP1A, NTRK1, DCD, PIK3CG, S100A12, TUBA1B, HIF3A, PDCD1, LTF, GLUD1, P4HB, ITGB3, CHI3L1, KCNN2, PER2, SLC16A1, PARK7, TBL2, NOS2, GATM, CD36, CALR, NPPA, NOX4, SMAD3, LPAR1, ENG, APLN, CBS, EGLN2, STAT3, IL6ST
Column: Table4.XLSX-HMI_genes-Table_S4_Genes_which_were_associated_with_HMI

Genes (13): C4A, ID1, TBL1XR1, C2, C3, C12orf57, C9, C7, BBS9, C5, SUPT20H, PLAC8, C6
Column: Table1.XLSX-Sheet1-Table_S1_Compounds_having_the_highest_content_in_the_heart

Paper: PMC10927722
